Gene lists read by software from the paper's tables and supplementary files (Rummagene). Names were converted to human gene symbols, whatever the organism studied; row order is not kept.

Genes (10): ATF2, E2F2, FOXA1, PAX6, PGR, RARG, REL, SMAD5, SP2, TCF7
Column: 12859_2015_Article_768.nxml--TF_symbol
Caption: data set obtained from breast cancer cells treated with HRG (see ‘Methods’ and Table **3**)  The list of transcription factors removed by standard NCA algorithm but retained by ISNCA in the HRG data set and its involvement in previous breast cancer studiesATF2FOXA1SMAD5RARGRELE2F2NFkB2TCF7SP2PAX6PGR

Paper: PMC4634733
